Paper: PMC6927121
Gene lists read by software from the paper's tables and supplementary files (Rummagene). Names were converted to human gene symbols, whatever the organism studied; row order is not kept.

Column: 12976_2019_Article_117.nxml--Gene_symbol
Caption: P values were computed with t-test or Satterthwaite’s approximate t-test. With FDR set at 0.0**5**  Results of identified the differentially expressed genes with the GEO databaseCD300LGPPP1R14APIR-FIGFSAMD5MYH11–TGFAEFTUD2TGM2SLC35F6RPS19EML6SPG11
Genes (11): RPS19 EFTUD2 SLC35F6 SPG11 SAMD5 EML6 CD300LG TGFA TGM2 MYH11 PPP1R14A
